Gene lists read by software from the paper's tables and supplementary files (Rummagene). Names were converted to human gene symbols, whatever the organism studied; row order is not kept.

Genes (13): ATRX, CASR, EEF1A2, KDM5B, MC4R, MECP2, MTHFR, NEXMIF, NF1, PTEN, RAI1, SLC6A1, TSC1
Column: main.nxml--Gene
Caption: the clinical phenotype at the time of examination was reported for 14 (17.1%) patients (**Table 2**)  Pathogenic or likely pathogenic point mutations causing obesity and/or neurological disorder in the 82 participantsATRXMECP2RAI1EEF1A2KDM5BNF1MC4RSLC6A1TSC1NEXMIFPTENCASRMTHFR

Genes (592): ABCC8, ACAN, ACAT1, ACSL4, ACTB, ACY1, ADA, ADNP, ADSL, AFF2, AFF4, AGA, AGO1, AGPAT2, AHDC1, AHI1, AKT2, ALDH18A1, ALDH3A2, ALDH5A1, ALDH7A1, ALDOB, ALG1, ALG12, ALG13, ALG3, ALG6, ALMS1, AMT, ANK2, ANK3, ANKH, ANKRD11, ANOS1, AP1S2, AP4B1, AP4E1, AP4M1, AP4S1, APOB, APOE, APPL1, ARFGEF2, ARHGEF6, ARHGEF9, ARID1A, ARID1B, ARIH1, ARL6, ARSA, ARX, ASAH1, ASH1L, ASL, ASPA, ASPM, ASS1, ASXL1, ASXL3, ATIC, ATP6AP2, ATP7A, ATP7B, ATR, ATRX, AUTS2, BANF1, BBS1, BBS10, BBS12, BBS2, BBS4, BBS5, BBS7, BBS9, BCKDHA, BCKDHB, BCKDK, BCL11A, BCOR, BDNF, BLK, BRAF, BRD3, BRPF1, BRWD1, BRWD3, BSCL2, BTD, C12orf57, CA8, CACNA1C, CACNA1D, CACNA1F, CACNA1G, CACNG2, CASK, CASR, CAV1, CAVIN1, CBS, CC2D1A, CCDC22, CDH10, CDH15, CDK13, CDK5RAP2, CDK6, CDKL5, CEL, CEP152, CEP19, CEP290, CERT1, CHAMP1, CHD2, CHD4, CHD7, CHD8, CHRNA2, CHRNA4, CHRNB2, CIDEC, CLCN2, CLCN4, CLIC2, CLN3, CLN5, CLN6, CLN8, CLTC, CNKSR2, CNOT3, CNTN4, CNTNAP2, COQ8A, CPA6, CPAP, CPS1, CRBN, CREBBP, CSDE1, CSNK2A1, CSTB, CTCF, CTNNB1, CTSF, CUL3, CUL4B, CUX2, CYFIP1, CYP27A1, CYP2U1, D2HGDH, DBT, DCX, DDHD2, DDX3X, DEAF1, DEPDC5, DHCR7, DISC1, DKC1, DLG2, DLG3, DNM1, DNMT3A, DNMT3B, DPAGT1, DPM1, DPP6, DPYD, DSCAM, DYNC1H1, DYRK1A, DYRK1B, EBF3, EEF1A2, EFTUD2, EHMT1, EIF2AK3, EIF2S3, EIF4E, ELP2, EN2, EP300, EPB41L1, EPM2A, ERLIN2, FBN1, FGD1, FGFR1, FLNA, FMR1, FOLR1, FOXG1, FOXP1, FOXP2, FOXP3, FRMPD4, FTCD, FTSJ1, FUCA1, GABBR2, GABRA1, GABRB2, GABRB3, GABRG2, GALT, GAMT, GAP43, GATA4, GATA6, GATAD2B, GATM, GBA1, GCDH, GCH1, GCK, GDI1, GFPT2, GHR, GK, GLDC, GLIS3, GLUD1, GNAI1, GNAO1, GNAS, GOSR2, GPC3, GRIA3, GRID2, GRIK2, GRIN1, GRIN2A, GRIN2B, GRIP1, GUSB, HAL, HCCS, HCFC1, HCN1, HCN2, HDAC4, HDAC8, HEPACAM, HEXA, HGSNAT, HIVEP2, HNF1A, HNF1B, HNF4A, HNRNPU, HOXA1, HPRT1, HRAS, HSD17B10, HUWE1, IDS, IDUA, IER3IP1, IGBP1, IGF1, IGF1R, IKBKG, IL1RAPL1, INPP5E, INS, IQSEC2, ITPR1, IVD, KANSL1, KANSL2, KAT6A, KAT6B, KATNAL2, KCNA1, KCNB1, KCNC1, KCNH1, KCNJ10, KCNJ11, KCNJ6, KCNK9, KCNMA1, KCNQ2, KCNQ3, KCNT1, KCTD13, KCTD7, KDM5A, KDM5B, KDM5C, KDM6A, KIF1A, KIRREL3, KLF11, KLHL15, KMT2C, KMT2D, KMT5B, L1CAM, LAMC3, LAMP2, LAS1L, LDLR, LDLRAP1, LEP, LEPR, LGI1, LIPA, LIPE, LMNA, LRP2, MAGEL2, MAGI2, MAN1B1, MAN2B1, MANBA, MAOA, MAST1, MBD5, MBTPS2, MC4R, MCPH1, MECP2, MED12, MED13L, MED17, MED23, MEF2C, MET, MFN2, MFSD8, MID1, MKKS, MKS1, MMACHC, MMUT, MNX1, MRAP2, MTHFR, MTR, MYCN, MYT1L, NAA10, NAGLU, NDE1, NDST1, NDUFA1, NECAP1, NEDD4L, NEUROD1, NEUROG3, NF1, NFIX, NGFR, NHLRC1, NHS, NIPBL, NKX2-2, NLGN3, NLGN4X, NPC1, NPC2, NRXN1, NRXN2, NSD1, NSDHL, NSUN2, NTNG1, NTRK2, OCRL, OFD1, OPHN1, OTC, OXTR, PACS1, PAFAH1B1, PAH, PAK3, PAX4, PAX5, PAX6, PCBD1, PCCA, PCCB, PCDH19, PCSK1, PCSK9, PCYT1A, PDHA1, PDHX, PDX1, PEX1, PEX12, PEX6, PEX7, PGAP2, PGAP3, PHF6, PHF8, PHGDH, PHIP, PIGA, PIGN, PIGO, PIGV, PIK3R1, PLCB1, PLIN1, PLP1, PMM2, PNKP, PNPO, POGZ, POLD1, POLG, POMC, POMGNT1, PORCN, POU1F1, PPARG, PPP2R5D, PPT1, PQBP1, PRICKLE1, PRKRA, PRODH, PROK2, PROKR2, PRPS1, PRRT2, PRSS12, PSAP, PSMB8, PTCHD1, PTEN, PTF1A, PTPN11, PTS, PUF60, PURA, QRICH1, RAB23, RAB39B, RAD21, RAI1, RBM10, RELN, RFX6, RLIM, RNF135, RPL10, RPS6KA3, SATB2, SCARB2, SCN1A, SCN1B, SCN2A, SCN8A, SDCCAG8, SEMA5A, SET, SETBP1, SETD1A, SETD2, SETD5, SGSH, SH2B1, SHANK1, SHANK2, SHANK3, SIM1, SKI, SLC13A5, SLC16A2, SLC17A5, SLC19A2, SLC1A1, SLC25A13, SLC25A15, SLC25A22, SLC2A1, SLC2A2, SLC35A2, SLC35A3, SLC35C1, SLC45A1, SLC46A1, SLC6A1, SLC6A8, SLC9A6, SMAD4, SMARCA2, SMARCA4, SMARCB1, SMARCE1, SMC1A, SMC3, SMS, SOBP, SOX10, SOX11, SOX3, SOX5, SOX7, SPRTN, SPTAN1, SRCAP, SRD5A3, SRGAP3, ST3GAL3, ST3GAL5, STAG1, STAMBP, STAP1, STIL, STX1B, STXBP1, SYN1, SYNE1, SYNGAP1, SYNJ1, SYP, SZT2, TAB2, TAF1, TBC1D24, TBL1XR1, TBR1, TBX1, TBX3, TCF20, TCF4, TECR, THOC6, THRA, TIMM8A, TMLHE, TNK2, TPP1, TRAPPC9, TRIM32, TRIO, TRIP12, TRMT10A, TRPC5, TSC1, TSC2, TSPAN7, TTC8, TUB, TUBA1A, TUBB2B, TUSC3, UBE2A, UBE3A, UBE3B, UBR1, UPB1, UPF3B, UROC1, USP27X, USP9X, VCP, VLDLR, VPS13B, WAC, WDPCP, WDR45, WDR45B, WDR62, WFS1, WNK3, WRN, WWOX, ZBTB18, ZBTB20, ZC3H14, ZC4H2, ZDHHC9, ZEB2, ZFP57, ZMPSTE24, ZMYM3, ZMYND11, ZNF292, ZNF526, ZNF711, ZNF81
Column: mmc1.docx-2-Gene
Caption: Multimedia component 1

Genes (8): CPA6, HCN2, HRAS, KCNJ11, POGZ, PPARG, STAP1, WFS1
Column: mmc1.docx-5-Gene
Caption: Multimedia component 1

Genes (75): ABCC8, ACAN, ACSL4, ANK2, ANKRD11, APPL1, ARID1A, ASH1L, AUTS2, BCOR, CACNA1D, CASR, CDH10, CDK13, CHD7, CHD8, CHRNA2, CHRNA4, CLCN2, CLTC, CNTN4, CPA6, CREBBP, CTCF, DCX, DDHD2, DNM1, DPP6, DYNC1H1, EIF4E, EP300, FLNA, FOXP2, GRIN2A, GRIN2B, HNF4A, KCNC1, KMT2D, LRP2, MAGEL2, MAGI2, MAST1, MBD5, MC4R, MED12, MED13L, MRAP2, MYT1L, NFIX, NRXN2, NSD1, OFD1, PAFAH1B1, PDX1, PRRT2, PURA, QRICH1, RAB39B, RELN, SLC17A5, SLC35A2, SLC6A1, SMARCA4, SMARCB1, SMC1A, SRCAP, STAP1, TBX1, TCF20, TSC1, TSC2, USP9X, ZDHHC9, ZEB2, ZMYM3
Column: mmc1.docx-6-Gene
Caption: Multimedia component 1

Paper: PMC6026315
